Paper: PMC7176739 (part 1 of 8)
Source: Rummagene, which extracts columns of genes from supplementary tables. Genes are given as human symbols even where the study used another organism, and not in the table's order.

Column: 41467_2020_15521_MOESM4_ESM.xlsx-1_2_Cluster_allphosphopeptides-Gene_Name
Caption: phosphorylation and the IR signature are causally linked. To investigate this question, we considered SRSF**1**  Supplementary Data 1
Genes (2155): RCC1, SNW1, VCP, CCNK, VCPIP1, ANKRD54, HECW1, KDM5A, WRAP53, PRR5L, MTMR12, EIF2AK3, GPBP1L1, DDX17, RNASEH2C, DENND4B, KIF4A, ATP5F1B, TGS1, MTDH, WIZ, RALGPS2, TAF12, ARHGAP23, DDX55, NAP1L1, RABGGTB, ATAD5, LIN54, LRRFIP2, EMD, GRIP1, ARL6IP4, VDAC2, HNRNPH1, ZBP1, NACA, SH3BP1, TOMM22, MAGEA1, FOXO3, SH3PXD2A, MLF2, CSTF3, MTCL1, HDAC5, GAPVD1, GIGYF2, ZC3H13, USP42, NDUFV3, ARHGAP45, CDK9, NFX1, CCDC86, DDX23, SNRNP70, RPA1, PRPSAP2, FNBP4, MPRIP, FLNA, BIRC6, MAP7D3, NCOA6, XRCC6, ARHGEF7, PTPN12, NOL12, CHERP, PHF2, MTA2, SLC39A6, GAS2, ETV6, KANK3, ATP11B, WDR44, OCIAD1, PHF6, DNMT1, CDC37, H4C1, ACSS2, WAPL, CCDC14, TAF6, RAB11FIP5, ALKBH5, SMTN, MAP2, LARP4, DBI, SNTB1, FUNDC2, PRRC2A, SNX2, FYTTD1, FMNL1, RASAL3, ATG9A, RGS14, RPL28, CCAR2, CAD, GIT1, CAST, KCTD3, RAP1GAP2, KAT7, LSP1, FAM111B, C2CD5, DPYSL3, USP15, MAGI3, ABCC1, TTC7A, ELL, CCNH, CUL4A, ANP32A, GPALPP1, DYNC2I1, PIKFYVE, EIF2A, MCRIP2, KLC2, SEMA4B, METTL1, PTDSS2, TRIT1, NFIL3, EIF3E, UBE4B, EDF1, MACC1, THRAP3, SLC35A5, TNIK, PYGO2, RSF1, NFXL1, CSNK1E, KIF23, MARK3, NHERF1, SP140, TFRC, TAGLN2, GON4L, XPR1, SIRT6, CORO1A, ATP6V0A2, TOPBP1, RBM4, DCTN2, SENP3, DDX49, CKAP4, PPP1R16A, NUP214, SPHK2, BUD13, TRIP10, RPGR, COPB2, TCEAL4, ELMO1, EIF4EBP1, TMEM94, ATXN2, DHX16, MNX1, DTD1, NOC2L, LMNB2, UBE2J1, RPL23A, LCP2, ZMYND11, YEATS2, RPRD1B, PCM1, LIME1, TCF20, WDR70, WDR3, SH2D3A, PFKM, RSRC2, HSPA1A, IRS1, SLC9A1, CSTF2T, KPNA6, SMC3, HSH2D, TAF3, TALDO1, CENPF, SYMPK, AUTS2, PTMA, TFAM, YY1AP1, STX5, NCOA1, ARL3, OFD1, UTP18, LCOR, PKP2, ARHGAP17, PELP1, PLEKHA7, FNDC3B, PRKCI, SUGP2, PAK2, ACLY, PSMD2, ZFP36L1, DNAJB1, YTHDC2, MYBBP1A, SURF6, MTFR1L, PLEC, STAG1, TPD52, AFG2B, TBC1D22B, BACH2, PNN, AKNA, ACTL6A, TACC3, NFATC2IP, ATG16L1, RPTOR, PJA2, OSER1, GABPA, RPS3, CDKN1A, ATP7A, RIC8A, GPATCH8, DDX42, TOMM34, TCF3, INTS9, KCNQ5, H1-3, BMS1, SCAMP2, ADNP, DOCK9, SIK3, SAFB, KMT2C, CDC5L, STRIP1, RAD23B, PHACTR4, PRKAR2A, NCAPG, POLR3E, ARL14EP, ARID1A, RBM10, HSPBP1, KAT8, RBL1, TIMELESS, TOP2B, POGZ, DNAJA1, MADD, PPA2, XPO6, MSL3, CEP135, FARP2, HELLS, SAMHD1, RANGAP1, JPH1, COIL, HIRIP3, LMO7, HMGN3, DLG1, SRSF6, NPM1, EEF1B2, RAB8A, NISCH, RANBP9, SZRD1, GMIP, ZNF609, ACAP2, RPS25, TMSB4X, PIK3C2A, HMGCS1, TNFAIP3, EPB41L1, BUB1, MZT2B, KIAA1217, UTP20, SPTBN1, FEN1, GPATCH4, PLCG1, FADD, PGRMC2, ABRAXAS1, SNAP23, PEX1, TNS3, EP300, RRBP1, MCMBP, CCNL2, PHF20, SLC4A2, DDX20, DYNC1I2, SCNN1B, BAP1, HMGCR, PRRC2B, CAP1, EIF4A3, FXR2, OSBPL3, XRN2, SLU7, EML3, MELK, TRIP12, STAT3, ARHGAP15, SCYL1, ADAM10, KIAA0930, PSD4, GRHL3, FANCI, GCSAM, PSMD3, SNX18, RCHY1, ADAT1, MORC2, SENP7, ARID3A, OXNAD1, POU2F1, PHIP, FYRD1, LIN9, ENO1, RABL6, ADD3, ZC3H14, SKP1, RPL18A, PLCL2, NEK1, ELL2, FAM76B, CDK12, SIPA1L1, SNX1, PEAK1, PLEKHO2, EAF1, MEF2D, DENND1A, LCP1, TTC33, RBM27, SDAD1, CXCR4, SRSF5, CDK5, CHMP7, ZFP36L2, BORCS7, CCDC61, SNRK, EIF4EBP2, IREB2, SRRT, CDK5RAP2, CPSF7, PWP1, USP39, KMT2A, RIOK2, FGD3, TSSC4, NUFIP2, SREK1IP1, BTF3, CEP350, FKBP15, BCLAF1, TMEM201, BET1L, ARFGAP2, PAPOLA, POLD3, PPP1R12C, RAD18, PACS2, UBL7, LEO1, PPP1R12B, F11R, RBM39, PGK1, KRR1, AMPD2, E2F7, TMX1, IGF2R, EPN1, CEP95, AGPS, SIN3A, CCDC125, SIK2, ESYT1, INTS6, G3BP2, TOR1AIP1, MCM7, STK17A, PCYT1B, PICALM, DHCR7, NKTR, IQGAP2, CBX8, ITSN2, ASCC3, RPS6KB1, APEH, STX6, PRKAA1, NUF2, FGL2, GPRC5D, MYCBP2, BICD1, TFEB, MACF1, IL16, ESAM, EEF2K, COPS3, GTF3C4, CWC25, VPS35, VIPAS39, RPP30, HDLBP, PCIF1, TP53BP2, TFIP11, NUMB, BRD4, RPP38, NBEAL2, ZNF281, PRKD3, KCTD12, GPATCH1, CCDC137, RRAS2, TMEM230, RTN3, GGA3, ESS2, HNRNPA3, ADD1, SERPINB7, FOXK2, MTMR1, STAT1, JSRP1, FOXP1, RBM12B, RPL37A, PPFIBP1, CSTF2, PARD6B, MICAL1, PRKAR1A, OCLN, NOSIP, RBM12, ERBIN, PPP1R9B, TPD52L2, PAWR, ARPC1B, HNRNPD, RRP8, PDE5A, LENG8, HSPA4L, CCDC43, GATAD2A, PABPN1, LARP1B, KDM2A, KLF13, CNOT4, TEX2, ARHGAP12, NEDD4L, PRKDC, RPS6KA1, SP2, CALU, RETREG3, RRAGC, PGRMC1, SASH3, MKRN2, TASOR, SCAF1, C1orf35, CDK13, VASH2, SFSWAP, ZNF667, POLA1, NDRG3, NUP188, EHMT2, HSP90AB1, DBNL, ZNF622, FLCN, IKZF1, YAF2, AP2B1, MORC3, FSD1, OXR1, PPFIBP2, PNKP, TAB1, SRSF3, KIF15, HSPD1, NOPCHAP1, ZNF106, KANK1, DTNA, ASZ1, BRF2, YBX3, SSH1, EEF1D, VDAC1, RPL15, BRD2, MINK1, PYCR2, SRRM1, DENND5B, G3BP1, CXorf38, ITPKB, GLCCI1, TMF1, PTBP3, SBF1, MPHOSPH10, NEDD4, HELB, IMPDH2, GSDMD, MAF1, DCP1A, CDR2, CSPP1, DENND4A, CASP7, C1QBP, SRPRA, RCSD1, NRBP1, SRCAP, SLC3A2, OSBPL7, SUDS3, MAX, PABPC4, HDAC7, RALY, YJU2B, HNRNPA2B1, PARP4, AVL9, MIEF1, PRKAB2, ATXN7L2, TBC1D9B, LARP1, NDE1, NAV1, ACAP1, NCAPH2, RACGAP1, INCENP, MEF2C, MCPH1, PPP1R18, SETX, FAM219A, ZNF148, RAF1, RAD23A, ERC1, API5, SRRM2, TCEA1, RBBP7, LUC7L, PRPF38B, EAF2, STXBP5, ZMYND8, MED1, RBBP6, NEK9, KIF2A, SLC1A4, DOCK5, CASC3, ARHGAP6, ARNT, MAP3K2, MKI67, TOE1, CTDSPL2, UHRF2, DOT1L, BRF1, SAC3D1, GTF3C3, LIPE, RBM6, RPUSD2, ELP1, CUL4B, ACD, NCOR1, SCAF4, LYN, PNPLA2, RBM25, KLC1, TP53BP1, CEP57, LARP4B, IBTK, NSD1, SIRT1, PGM2, ZEB1, AKIRIN2, MAP3K1, LMNB1, MAP2K7, CDCA8, STK24, SRSF1, WAC, TCF4, SMARCC2, OTOP3, RANBP10, HSF1, TBC1D15, SETD2, ZNF217, DMD, HNRNPC, DENND2C, SUMO1, CDC26, KIF13B, HYCC1, MLLT1, TTC4, IFNAR2, SSB, MAGED2, EDC4, EPS15L1, VASP, NAGK, RBMX, NUP50, SPECC1L, THEMIS, TRIM56, CHAMP1, TRIM24, METAP2, HDAC1, TSR3, VAMP3, ESF1, TARDBP, CLIP1, ATP8B2, DGCR8, BAD, SCML2, SNRPA1, BORCS6, RB1, GIGYF1, CENPA, PTBP1, UBA1, IFI16, NCAPD3, WBP11, SPAST, ARHGAP25, SLX4, PPP2R5A, BRWD3, SRSF11, KIFC1, SLIRP, GCN1, PDE4DIP, HP1BP3, GMPS, PKN2, MBD4, RBBP8, BLVRA, CDK10, PARN, NOP2, SP100, SH3KBP1, PALD1, TK1, HNRNPL, YBX1, EP400, TMC6, TCP11L1, R3HDM1, FCHO1, LYSMD3, HACD3, ELF1, STIP1, HYPK, GLYR1, DDX51, BASP1, CDC20, SFPQ, TTLL12, PRRC2C, HMG20A, CCT2, PRR5, PLEKHM2, SNRPF, RPS2, RICTOR, CLN3, IRAG2, MIER3, BUD23, SUGP1, PI4K2A, KANK2, POLR3C, CCR10, ZFP36, HMGA1, POP1, BBX, LSM14A, SLC4A4, SAP30BP, RPL32, EPRS1, GAB1, MSH6, KMT2D, EZH2, MTA1, SRSF9, YTHDF2, CUX1, PCNT, GAPDH, EFHD2, REPS1, PDXDC1, PDCD5, POM121, ZNF830, MYC, ARHGEF12, SMAP2, AAK1, CHLSN, DOCK4, DCTPP1, TMX2, PTDSS1, SMG8, GPS1, NCBP2, ITGB1BP1, SNRNP200, CHD3, SUV39H1, SMARCAD1, SLBP, VPS13D, SF3B1, TRPM7, SCAMP4, BUB1B, NSRP1, PUM1, CCNL1, CENPC, SLC12A6, BCKDK, MYO3A, FHOD1, TOPORS, SMAD2, GFPT1, DDX41, DDX54, CEP43, CLN6, DCP1B, CFL1, BLTP3B, DNMT3A, RBM33, TESPA1, CREBBP, LSG1, TOB1, AP1AR, PHF8, ATAD1, CWC22, CPOX, AKT1, ARHGEF18, NSUN2, NPM3, EEF2, NOLC1, NUCLEOLIN, TRRAP, OTUD5, TMEM238, AEBP2, WIPI2, POLR1G, FKBP5, MAP2K2, ING5, CKAP5, PLXNC1, IQSEC1, CLSPN, RBM8A, PDS5B, SHROOM3, NIPBL, UBAP1, PEX10, LPXN, DEPTOR, DNAJC9, CCR1, SRSF7, CNP, USP20, CNKSR1, KIF18B, RECQL5, MIA3, PPIP5K2, SRSF10, PSMA2, PALLD, RPS14, PAICS, PCYT1A, KPNA2, MTM1, YRDC, RBM26, TOMM70, RASAL2, HARS2, PAXX, LASP1, SLC4A1AP, PRPF38A, ARHGAP21, CHORDC1, MEF2A, PKN1, CD44, SLC35H1, TAF15, CTPS1, RPS3A, DSG2, VIM, EHBP1, ZNF652, RIPK3, DOCK2, ANKS1A, CHD1, PGM3, ID2, PIP5K1B, SON, JPT1, LIN52, CBLL1, NCOA5, TBC1D2B, FLVCR1, CDYL, NF2, DOCK7, PANK2, RPS8, ABI1, RTEL1, NCAPD2, RTN4, C1orf226, NUP35, LRRFIP1, GPRIN3, TOX4, ELOA, TRMT1, KIF1B, ARAF, PCLAF, WDR4, RANBP2, CANX, SH3BP5L, SNTB2, PRKAR2B, TUSC2, TBC1D25, NET1, R3HCC1, KGD4, NF1, NUP133, CBX5, HDGFL2, SYNGR2, DMAC2, RNF20, CDK11A, TOX2, SACK1G, TFPT, ZC3H11A, LAMA4, PDCD4, KRI1, BCL10, NOL7, ARHGAP1, AKAP17A, SIPA1, MBP, BRD7, PHC3, CAPZA2, ERCC6L, HMGXB4, GOSR1, DIP2B, AKR7A2, PTK2B, PBRM1, MTMR2, BRAF, CCDC12, H2AX, STIM2, RALGAPA1, SLC7A6OS, CARMIL2, ZZEF1, GYS1, ACTR10, CUTC, RPL14, NELFB, RRP12, GTF2F1, ZBTB38, RSBN1L, TSPYL2, MARCKS, PA2G4, ZCCHC8, HNRNPA1, INPP5D, SCAF11, PLEKHA5, N4BP1, ENO2, BCL2L11, AKT1S1, TMC8, SEC31A, CWF19L2, SUN2, CHRM3, NMNAT1, RERE, ILF3, SYAP1, PALM2AKAP2, FLI1, NUP88, NCOA3, NDRG1, POLDIP3, SLAIN1, BPTF, TNFRSF17, DYNC1H1, BYSL, SOD1, DDX10, SRSF2, FNTA, RNF25, RNASEH1, AFF4, NSMCE2, CDC25C, OSBP, TAF9, RNF168, PLA2G4A, STK10, ABL1, ARHGEF2, SNX3, AGO2, MCM6, ZFC3H1, UBXN7, EIF3A, GPKOW, SYNE1, TOP2A, HDAC9, RALBP1, NEK4, DUSP16, PBX2, RPL24, SART3, OBI1, CHAF1B, CSNK2B, SLC30A1, MED14, EIF3B, CENPO, MYEF2, HTATSF1, PSMF1, RABGEF1, RIF1, RRP15, SNCAIP, RNPEP, CEND1, HSPH1, SLC25A46, COG5, BABAM1, ANK3, TRMT2A, SMG6, KIAA1143, TCOF1, ASAP1, ARFGAP1, MGA, SKIC2, INTS10, GRK2, UFD1, IKZF3, JUN, MPLKIP, PPP6R3, SSR1, TIAM1, PRKD2, RUNX1, MLH1, RPS6, SPATS2L, MTFR1, WTAP, HNRNPF, PHRF1, UNG, TWF2, LAMTOR1, MIIP, CEP170, RNF123, KNL1, CARHSP1, PARG, UBAC1, BCL9, MICALL1, CD74, TFDP1, KMT2B, BRAT1, LUC7L2, ASMTL, SPAG9, MVB12A, ISCU, IRF2BP2, SKA3, SH2B2, MTMR3, ANLN, BOD1L1, SEMA4A, BRCA1, UBN2, ITPR3, TNRC6B, WRNIP1, RANBP1, OGA, XPC, DDX21, USP1, RPRD2, AIFM1, HCFC1, FBL, ZDHHC5, LEMD3, WDR62, AATF, ARMCX3, EIF2S2, CCNY, ROCK1, HEMGN, TRAM1, REEP4, ZFP91, HUWE1, TANC2, HNRNPM, ZNF777, FUBP1, DNPEP, MAST2, CNOT12, ATXN1, RNF4, SCNM1, FRA10AC1, WNK1, RBM15B, TAF4B, MAPT, FBXO28, SOSTDC1, NELFE, MEIS1, INTS3, KLC4, PPHLN1, LY9, KAT6A, ADAM22, ZNF687, CSRP1, FRMD8, NECAP2, ADAR, ICE1, PTPN6, CIC, ZKSCAN1, DIDO1, PAGR1, RRP36, ZNF318, HYCC2, PPFIA1, TJAP1, STK11IP, VPS4B, ACTR8, TRPT1, DMAP1, H1-5, AAAS, DDX5, NUP155, CDV3, MARF1, ADCY2, RNF10, DFFA, EIF3G, CHD4, TSLIG2, BAG4, MARK2, WARS1, CCDC120, LRRC26, PPP2R5E, INTS1, ZNF296, SLC4A7, ARHGEF6, EI24, RPL34, POLA2, CHD7, CDK7, CLASRP, EPB41L2, TRAPPC10, DDX50, NCK1, CDK14, PRKAR1B, LIG3, CNNM3, HNRNPK, NOP56, MAPK14, RPL13, NUP98, TAB3, SMARCA5, AGFG1, CMTR1, DCAF15, SAXO6, MCRIP1, PCBP2, CPSF4, TBC1D4, RSL1D1, IRF2BP1, MARK1, LUC7L3, RPLP2, SYVN1, HMGN1, XBP1, OTUB1, RFX5, PPP4R2, HDGF, ATG4C, IARS1, BAIAP2L1, GTF2B, TUBB8, HSD17B4, PSIP1, UTP3, KLF3, PARP1, CACTIN, TPI1, PSMD1, TBC1D10B, CENPB, TXLNG, RUBCN, RALGAPA2, USP10, PRPF6, CHEK2, CDC23, ZCRB1, OSBPL11, WDR26, HNRNPAB, INTS12, SDE2, CDC42EP3, MCTP2, BCKDHA, NSD3, SHC1, NMD3, PHF11, WEE1, CADPS2, CAMK1D, SPNS1, PAK1, TRIM28, THYN1, GATAD2B, BRD8, MAPRE1, JCHAIN, DUT, COG7, CLASP1, KIZ, CHTF18, VAMP4, FAM193A, EGLN1, NEK7, EMC4, CCDC9, PACS1, PPP1CA, CCP110, ARID5A, CCDC88B, ZNHIT6, GNL1, NOL9, RAMAC, POM121C, ZRANB2, GPBP1, SETD1A, NBN, WDR77, KNOP1, MDC1, FDX1, SRSF4, PIAS1, GTPBP4, DBF4, JAKMIP1, SRPK2, OSTM1, DNTTIP2, ARHGEF38, PPIG, RAB3IP, LIMD1, MAP4, HDAC4, CBFB, METTL14, TBC1D1, ZNF408, UBR5, SIRT2, LRWD1, FARP1, ESYT2, SPEN, TADA3, ELAVL1, DPF2, NAF1, ITGB7, RPS27, DDA1, RPL4, UBAP2L, AKAP13, CD2BP2, C1orf21, ICAM3, NONO, ITPRID2, CHD8, COPA, MAP4K1, SQSTM1, ZNF395, SCAMP3, HEATR5B, TNRC18, RBM17, ANKRD17, CEBPZ, TTK, SYNJ1, DDX47, WWC3, DSTN, HDAC2, EIF4B, ZC3H18, LSR, DYNC1LI2, NSFL1C, BCLAF3, PACSIN1, PIP5K1A, MRPL9, KHDRBS1, HJURP, KDM3B, RB1CC1, CTNNA1, FIGNL1, ATRIP, IRF2BPL, WDR33, TXLNA, PTGES3, DKC1, SPTAN1, HIVEP2, KANSL1, DNAJC21, AMBRA1, PSMB10, PBDC1, CRACR2A, PHF3, GSK3B, NAA10, TMEM11, CIRSR, ACACB, BAG6, SP1, SH2D4A, CDC25B, MIDEAS, USP24, CCM2, PHKB, MTRR, TOM1, TLK1, PPAN, OTUD7B, MIGA2, STX7, COBLL1, RNPS1, RUNX2, SLC26A6, NCBP1, ATP11C, VRK3, C11orf96, CDCA2, MDFIC, CABLES1, NSUN5, SERINC1, NUP93, FAM53C, PRKD1, TRA2B, N4BP2, RAD54L2, NCAPH, PNISR, EHBP1L1, PHKA2, KDF1, ATP5IF1, DOCK10, NCBP3, HELZ, NOL8, TP53RK, LIMD2, TRIM33, RPS6KA4, RBM14, TMEM214, FASN, NUMA1, PRR12, ATG2B, RGS3, CRTC2, APIP, NASP, RHBDD1, PDCL3, PABIR1, UPF1, LARP7, PPP1R10, FXR1, NRDC, WWC1, MED24, SLK, U2AF2, THOC2, BICD2, VIRMA, SLFN13, PRPF3, NKAP, REEP1, KDM5C, THOC1, PPP4R3A, KPNA3, ARFGEF2, HS1BP3, SARNP, REEP3, PRR11, VPS50, MSL2, HLCS, STX4, MED19, SMARCC1, LDLRAP1, RMDN3, GDI2, PRDM2, TJP2, SRSF8, TP53I11, METTL3, ANKZF1, ALS2, DBN1, AGAP2, SUPT5H, SNX17, DDB2, BAZ1B, ALDOA, RING1, ARGLU1, DPYSL2, LEMD2, CD2AP, SSRP1, MATR3, HCLS1, ZBTB7A, HSPA4, POLM, C1orf52, DVL3, TARS1, AFTPH, YOD1, TERF2, HNRNPA0, RIC1, SMC5, RRM2, SOCS7, NAP1L4, EDC3, PATL1, PAFAH1B2, ZMYM4, PML, ARHGDIA, NRF1, CBX3, TIMM44, FAM111A, URI1, SHTN1, PGM1, MYO9B, MDN1, BAG3, NADK, RBMX2, AKAP11, PARD6A, DAPP1, DSP, RNF113A, RIPK1, IRS2, PDE4A, ADSL, URGCP, DCAF6, TREX1, RASSF1, CDKN1B, ATF2, AKAP1, MAPKAP1, NOP58, GAB2, MYH10, COASY, DHX34, DDX3X, PARP2, STAU2, TPX2, ABCF1, CCDC167, PEA15, PFKL, HAT1, JOSD1, HSPB1, MCC, ARID2, PARD3, ARPC5, PTOV1, PSME2, CDK17, TBK1, PRCC, EFR3A, FKBP4, UIMC1, IRF4, FARSA, NUCKS1, EPB41, NFATC2, NUP42, ZC3HC1, ZNRF2, PIEZO1, FIP1L1, USP8, FLYWCH1, ZC3H4, MTUS1, BCR, MRGBP, CCDC97, PRKRA, YJU2, PPP2R5D, EML4, DCUN1D5, H1-4, MACROH2A1, TRAF2, DENND4C, ARHGAP35, ACACA, SMAP1, EIF3F, ROCK2, HSD17B7, POLR2A, WDR75, RPS28, NCK2, SUB1, PSMG1, MAST3, TSC22D4, LENG1, KCNAB2, ANKRD28, USP16, KATNIP, RASA3, TICRR, CDKN2AIP, ZC3HAV1, MARCKSL1, CLK3, DCAF1, QSER1, LNPEP, MREG, LIMK2, CPSF6, MYO18A, TFAP4, R3HDM2, ERICH1, KIF21B, ASTN1, SND1, MINDY1, CAMSAP2, PPP1R12A, ENTR1, EIF4ENIF1, FRYL, CETN2, BANF1, TBC1D22A, NOP14, SAP130, MKNK2, NSMCE3, USP36, ZFYVE19, APTX, EBAG9, UBE2E1, CYTIP, BRD1, CLK1, CLUH, GPI, GTF3C1, MORF4L2, AFF1, FCHO2, SUCO, ANKRD12, ALG3, CLK4, PLEKHA3, HASPIN, MCM4, PLXNA4, CENPI, SEC16A, GTSE1, RRP9, RABEP1, SELPLG, RUNX3, SACK1B, DCAF8, RPS19BP1, PDHA1, NMT1, XRCC1, MVD, MEPCE, MAPK6, UBE2O, SEC61B, BNIP2, MIS18BP1, CRTC1, U2SURP, BAZ1A, LIMA1, CLEC17A, ATR, UTP14A, PFDN4, RPS6KA3, RECQL4, ZFR, MYH9, ASPM, SYNRG, DST, UBR4, CHCHD3, PDCL, AAGAB, BIN2, AP3D1, EVL, ATF7IP, ATRX, FAM234B, CCND2, WIPF1, CDCA7L, RIOK1, WDR20, EVI2B, BLTP3A, BCL7C, SPATA2, TERF1, NUP107, SGO1, LRCH4, FAM120A, DCK, CACYBP, NTHL1, GRIPAP1, HTT, MED26, PCF11, BCOR, TMEM192, AMPD1, GTF3C2, TMEM184B, GTPBP1, PROX1, THUMPD1, DYNC1LI1, PIGB, SUV39H2, HERC1, PCBP1, ZNF316, GTF2I, MECP2, SMC4, LDB1, RPL17, TP53INP1, CLK2, MACIR, MAP4K4, ZNF136, SLX4IP, BEND3, DROSHA, SPG11, GBF1, GPATCH2, TAF1, ZNF638, PNPLA6, CHAF1A, MAP7, SPTY2D1, MAPK1IP1L, RBM7, RBM23, DTL, PRPF40A, TLE3, SAMD1, SGTA, ZNF592, PRKAB1, ABLIM1, MAPKBP1, PFKFB2, SLC35B2, NELFA, ZGPAT, MAVS, SESN1, PBXIP1, ANAPC4, INO80B, EXOC1, LBR, PRP4K, TACC1, STX11, DPM1, IFT38, DDX56, SET, VPS13C, CARS1, POLR1F, GPN1, SMARCA2, CTR9, KIF21A, TBC1D5, MBD3, SNAPIN, TRA2A, JUND, EIF4H, RBM15, ANAPC1, SREK1, DLGAP4, CTNNB1, MICAL3, CNST, DBR1, PUM2, DDX52, RASSF4, SNX29, MEX3C, DNM1L, NUP153, DNPH1, TERF2IP, SEC22B, RAVER1, CCDC6, DNAJC1, SH3GL1, SLC35F6, VGLL4, CCNT1, PAPOLG, STMN1, SNIP1, ATN1, ARHGEF11, DNAJC5, MAP7D1, SRP72, AHCTF1, CSDE1, BAZ2A, MOB1A, RNPC3, RANBP3, IMPG1, OGFR, FOXK1, H1-2, FAM91A1, SUPT6H, SH2D3C, ARHGAP4, STUB1, EIF4G1, C9orf78, ATAD2, ATP5F1C, PAXBP1, RBM22, RFX7, KCTD10, CARMIL1, ANKRD13D, CELF1, PURB, SF1, PLEKHA2, DMXL1, H1-10, RPL12, NFRKB, RFC3, TRAM2, RRP1B, HLA-A, MCRS1, PDAP1, MAP4K5, NUP210, UBTF, ARHGAP31, TMPO, HMBOX1, LMBRD2, PI4KB, SLCO4A1, TOP1, FMNL2, CCNYL1, LRRC47, CLINT1, TSC2, MUS81, INAVA, TELO2, ASH2L, ATXN2L, ARFGEF1, PKM, UNC45A, STK26, HEXIM2, IKBKB, XPO4, DENND1C, IWS1, YTHDC1, THOP1, ITGA4, CDCA5, AHNAK, PHF10, CLEC16A, FBXO4, EIF6, DSN1, OXSR1, PRPF31, RHBDF2, HNRNPUL1, PKP4, EIF3J, GOLGA4, LIG1, ARHGEF1, NSD2, PPP1R35, CTNNAL1, PTPN1, ANKIB1, ARHGEF26, SLTM, PRKCA, UBXN1, DNM2, ZNF326, PPP1R3D, EIF4G3, LIN37, FNTB, CLASP2, ORC2, SPATS2, SERBP1, MAP1S, DDX24, SVIL, MFAP1, PRKCD, REST, NIFK, SP110, SPECC1, HNRNPU, GRWD1, NUP160, MVP, SAMD4B, EIF3D, NOB1, DNAJB6, SENP2, NCOA2, ZNF800, CCT3, SMARCA4, ZBTB21, TRIM25, STIM1, FNBP1, DOCK8, PDLIM1, TJP1, GORASP2, STT3B, WDR43, ARHGAP11A, LMNA, MDH1, KHSRP, CDK1, EVI2A, PAK4, FAM133B, LSM12, PQBP1, MFF, MBD1, SMN1, CAAP1, KLF2, SF3B2, DMWD, EIF5B, SCRIB, MTMR10, NUSAP1, SCAF8, ABL2, CLNS1A, TRAFD1, ACIN1, MPHOSPH8, NGRN, RBM34, MCM2, MIA2, CIRBP, WASHC2C, FAM174C, ARHGAP30, RFC1, DDI2, LPIN1, CNOT3, MAP3K3, UNK, TWIST1, PCNP, KIDINS220, TMEM131, CHMP2B, ARID3B, PRDM1, GNL3L, UGP2, FAM53B, SLC38A1, DIS3L2, BACH1, RBM5, ARFIP1, ZFAND5, FRMD6, SRFBP1, PDE12, MCM3, RNF169, EIF4G2, ENSA, DEF6, PRKCQ

Column: 41467_2020_15521_MOESM4_ESM.xlsx-1_3_Upreg_phosphopeptides-Gene_Name
Caption: phosphorylation and the IR signature are causally linked. To investigate this question, we considered SRSF**1**  Supplementary Data 1
Genes (43): CCT3, LBR, TRA2A, SRRM1, NSUN2, BAD, SRSF1, ATRX, MATR3, SRSF2, HNRNPF, HNRNPD, NFX1, CHERP, NOLC1, DOCK2, CKAP4, ATG9A, SUB1, CNOT12, THRAP3, SRSF5, ZFAND5, CRTC2, KAT8, TP53INP1, EIF2AK3, BCLAF1, TRA2B, DPYSL2, LDLRAP1, SON, HDAC1, PRP4K, NPM1, NUCLEOLIN, EIF5B, TOP2A, ZRANB2, CDK12, SRSF7, ENSA, BIN2

Column: 41467_2020_15521_MOESM4_ESM.xlsx-1_4_Downreg_phosphopeptides-Gene_Name
Caption: phosphorylation and the IR signature are causally linked. To investigate this question, we considered SRSF**1**  Supplementary Data 1
Genes (62): RBMX, PRKD3, RPL14, LBR, EEF1D, SPEN, ARHGAP45, MKI67, EIF4G1, NCOA5, LRRFIP1, NUCLEOLIN, DPYSL2, LSP1, DEPTOR, CD2AP, BAZ1B, RRBP1, SRRM1, TFRC, NPM1, RICTOR, HUWE1, TMX1, PDLIM1, TMPO, IL16, SEC61B, RPA1, MOB1A, GCSAM, PUM1, RB1, EIF5B, CDK1, TRAM1, RPS6KA1, SMARCA4, KLC2, PHF6, PRKAR2A, SLC38A1, KLF13, GAS2, LARP1, C2CD5, GTF3C3, ELAVL1, BCLAF1, RPS6, TRIP12, SASH3, MTFR1L, GLCCI1, PCBP2, PPP1R12A, TK1, NUP153, EIF4EBP1, SRRM2, NOP56, FANCI

Column: 41467_2020_15521_MOESM4_ESM.xlsx-1_6_MM1S_18_nM_Cfz_phospho-Gene
Caption: phosphorylation and the IR signature are causally linked. To investigate this question, we considered SRSF**1**  Supplementary Data 1
Genes (1490): RALBP1, NBN, CCDC61, COIL, EIF4G1, PPIG, PTK2B, MAST2, DDA1, RASA3, LDLRAP1, EPS15L1, PLEKHA3, RPS6KB1, SRSF7, ABI1, HDAC4, CASP7, RPP30, EXOSC9, LEMD3, SIK2, PEG10, DPY19L1, RPS3A, KIAA1143, SACK1G, SP110, RBM34, ENO1, CBX6, SGPP1, WIPF1, PCBP2, WDR37, C1orf52, HNRNPL, TPD52L2, TPX2, AAK1, PLCL2, ID2, RSRC2, NOSIP, DIDO1, PLEKHA7, EAF2, BMS1, NUMA1, DDRGK1, CEP131, AKAP13, GPATCH11, TMCC3, PPP4R3A, CLTC, XRN2, SRPRA, CLK2, EIF2B5, CENPA, INCENP, APBB1IP, EHBP1L1, EIF4EBP2, RAF1, MACF1, H1-5, PTPN6, CCNK, USP15, PTOV1, MED14, NAP1L4, GPBP1, RTF1, MYEF2, AATF, HJURP, ZFYVE19, NKRF, SSU72, LCP1, RPUSD2, NUP98, CDC37, CTNNA1, ARPC5, RBM7, TP53BP1, CENPC, OBI1, MARCKSL1, USP36, MPHOSPH8, CCDC167, PPP1R35, NTHL1, GIGYF2, SARNP, CWC25, XRCC1, ZFC3H1, MAP3K1, GMIP, H4C1, DDX3X, YLPM1, BIN2, RRP1B, CSDE1, BORCS6, PARP1, ARHGAP19, RBM17, PRKRA, USP5, MAGED2, EHMT2, DBNL, CDC23, AP3D1, RNF113A, CCDC97, TRIM56, KAT6A, PHACTR4, POLA1, OSBPL11, RBM10, HAT1, GTF2F1, ITPRID2, EIF2A, XPC, ATRIP, KPNA4, RPS7, ELAC2, RNF34, TAF7, NOC2L, MSN, NUMB, SNAPIN, PPIL1, PTMA, DSTN, ADD3, DYNC1LI1, TXLNA, RPL31, NCAPH, BRD2, RGS14, ZC3H4, YBX3, MLF2, RMDN3, ATF3, C2CD2L, MARK2, NKTR, SIRT1, DDX1, STUB1, HACD3, ITPR3, FXR2, NUCKS1, NOB1, VIRMA, ARHGAP35, SLC25A46, ATG9A, BYSL, CLK3, POGZ, PRRC2B, NAMPT, ARGLU1, SASH3, RPS3, EVL, JPT1, SRSF6, BRCA1, SLTM, TSC2, PHC3, GON4L, UNG, IWS1, RRP9, MAPK14, ERICH1, EBAG9, SOD1, RBM22, HDGFL2, ESYT1, RSBN1L, UBE2J1, FRYL, TMEM11, H2AX, DENND4C, STX7, CBFB, SSR1, LMNA, GTPBP4, SHC1, INPP5D, H1-4, VDAC2, GNL2, PDLIM1, SLCO4A1, G3BP2, OSBP, DIS3L2, DCUN1D1, ATF7IP, SLIRP, ARAF, DOT1L, CASC3, TFAM, EIF5B, SNX1, RPS9, STIM1, EIF3A, DOCK2, TFAP4, RPL7L1, OS9, PTPN7, OTUD4, TRIM28, FUNDC2, IMPDH2, WNK1, LMO7, DBF4, GLYR1, CDK7, IKZF1, NOPCHAP1, SMARCA5, ATF2, LASP1, DNAJC1, STK11IP, ZNF592, IRF2BP2, SMARCAD1, RPL15, NCBP1, MACROH2A1, TTLL12, TP53RK, TRAPPC12, FAM53B, GPRC5D, TCERG1, LBR, HYCC1, PATL1, SMARCA2, TOP2A, TRIM33, PRPSAP2, HOMEZ, DDX47, RNPEP, STRN4, PAXBP1, MCM4, HMG20A, KIDINS220, RBM12B, BCR, BRF2, PRCC, ABLIM1, HMGN4, NFKB2, ARHGEF7, SYVN1, TRAF2, THOP1, STRIP1, KIF21A, GRIPAP1, AHNAK, CLK1, EIF4G2, NOL8, ARID3A, SELPLG, PEBP1, PAFAH1B2, RPS27, COG4, EFR3A, DTL, MDH1, DST, SRRM2, LRCH4, PLA2G4A, LIN52, PRKDC, C1orf21, IQSEC1, NF2, DDX23, RBBP8, DNAJB6, OTUD5, SUV39H1, PSMD11, EIF4A3, RPRD1B, BRI3BP, DPM1, ZFP36, DDX51, CIT, AGAP2, RBBP6, ACACA, PCYT1A, IRF4, SCAF4, MMGT1, JMY, HDLBP, ZC3H13, TIAM1, MAP4, MORF4L2, EIF2S2, VPS26B, RBM14, HSP90B1, MEF2C, UTP3, NGDN, NIPBL, METTL16, HID1, NSFL1C, RPL37A, POLR1F, CLNS1A, PUM1, RALY, SEC31A, OSBPL7, KIAA0930, PIP5K1A, ARHGAP1, TCOF1, EPB41L2, CCT3, RPL9, ACAP1, NDUFV3, RALGAPA1, LIG1, NUP50, SMAD2, ACSS2, LRRFIP2, SLC4A2, MTDH, SUZ12, CYB5B, FNBP1, SERBP1, PDCD4, GABPA, ZNF296, GRK2, TOMM22, SMPD3, MYCBP2, DNM1L, ETV3, STX4, CCDC137, PFKL, RIPK3, AIFM1, RCSD1, DDX52, MTOR, CBX8, KCTD12, YARS1, LIG3, BBX, HMGN1, AAGAB, NELFA, UIMC1, BUB1B, YJU2, FAM53C, GPS1, BCL9, CC2D1A, RSF1, TOE1, RASAL3, THRAP3, TMEM131, KDM4B, SURF6, GFPT1, SCYL2, EEF2K, HDAC7, H1-2, CLASRP, PRPF3, OGFR, VPS4B, MAP3K2, PYCR2, ZNF622, GIPC1, IGF2R, DOCK10, RAD51AP1, CAD, IRF2BPL, POLR2C, SF3B2, RIPOR2, GLS2, RANBP2, PAK2, TAF12, KIF23, TAF1, GTSE1, STAT3, MYO1E, CHORDC1, UBN1, TPD52, PMVK, RAMAC, MEPCE, PRDM1, SSH1, BAP1, SRRT, PWP1, SF1, MAP1S, DGCR8, RIOX2, ALDOA, AAAS, NUP88, MTFR1L, CHAF1A, ARHGAP17, ORC6, CDCA7L, RNASEH1, SMARCC1, CSNK2B, SRRM1, PLEKHF2, TUSC2, FRMD6, PKP2, FAM117A, SLC35F6, RDX, RPL14, VIPAS39, NMD3, HDAC1, PNN, ZNF830, TMCC2, DDX24, HCLS1, HMGB2, RPL19, LARP7, BRD4, SNW1, OXR1, NFIL3, CCAR1, NAF1, ZMYM2, POLR2A, NDRG1, PRPF38B, SGTA, PTGES3, WAC, SH3GL1, POLR3E, OPTN, BABAM1, ZKSCAN1, HUWE1, RABEP1, TXNIP, KLC1, EEF2, PPP1R9B, TNFAIP3, LENG1, ZNF281, IL16, DENND4A, SEMA4B, SRSF10, RBM4B, MAP2K2, SLC30A1, PSIP1, TPI1, MATR3, KNOP1, IBTK, MCMBP, CUL4A, CCDC43, ATRX, GPATCH4, EFHD2, SNRNP200, PRKCD, HLA-B, TMSB4X, WAPL, SAFB, PHF8, TRIP10, PRKAR1A, DIP2A, KIAA0040, NRDC, NOLC1, ARHGAP4, CCNY, GAPDH, SYTL4, RPS17, IRAG2, CDK12, ARMCX3, LIME1, SRSF4, DAP, SNTB1, MCM6, CNNM3, WDR74, GAB1, PSMD1, WDR26, AGFG1, RRP12, PNPO, CIRSR, MPHOSPH10, PPP1R12A, S100A11, HNRNPM, CAMK2D, SNRPD2, PNKP, URI1, SNRPF, NPM3, HMGXB4, CAPZA2, EPB41L1, CPOX, KNL1, ZC3HAV1, LSP1, DCP1B, TOX4, CTPS1, WDR77, UGP2, PPA2, DDB2, CHAF1B, EML4, DIP2B, PRP4K, DDX20, FRMD8, DDX42, NUFIP2, CDK11A, SNX3, SRSF9, CCT2, ANKRD12, ARHGAP15, PANK2, SRSF11, ZNF687, SART3, RPLP1, ZZZ3, GPALPP1, CAP1, BNIP2, DDX54, CD2AP, ELAVL1, PITPNB, NONO, CLCN7, PRKD3, CALU, TERF2, NCOA3, UBXN1, RALGPS2, GAPVD1, CREB1, HDAC2, SEPTIN1, DCAF1, PARP10, UBE4B, RPP38, UBTF, BANF1, SIPA1L1, HSH2D, SLC35B2, HNRNPUL1, BLOC1S3, KIF13B, ZNF22, SAFB2, ERBIN, ARID1A, SYMPK, PLEKHA5, NCBP3, DNAJA1, PLCG1, ENSA, RPL18A, STAG1, PAXX, KDM5C, PDAP1, FN1, MYBBP1A, BACH1, EIF3B, ESYT2, FOXK1, U2AF2, NELFE, RNH1, WWP2, CHEK1, USP24, OSBPL3, ELL, GATAD2A, DNPH1, DSN1, USO1, PNPLA2, HTT, MAT2B, RBL1, STK24, EVI2B, SLAIN2, CDK13, HDGF, PPP6R3, ZNF574, COPE, WARS1, STK26, UCK1, PKM, SF3A1, NFATC2IP, RBM4, COG5, MYO18A, GAS2, RPS18, CDV3, ACIN1, NHERF1, ACLY, HNRNPF, MAPRE1, CHAMP1, ALKBH5, AMPD2, CTR9, EDC3, CLINT1, C1orf35, RIF1, H3-4, NUP107, LSR, PLEKHA2, ZFP36L1, DOK3, TBC1D10B, EIF3J, MCM2, BRAF, ATP2A2, BCKDHA, TERF2IP, ERF, SKP1, EAF1, DEF6, UBAP2L, BICD1, EIF4B, AHCTF1, UTP18, ARHGEF18, APIP, OXSR1, SART1, PUM2, ZNF318, ZNF267, SPTBN1, TMX2, MPST, PCBP1, WDR33, MOB1A, BCKDK, IFI16, NUSAP1, EZR, TIMM8A, TBC1D5, ARL6IP4, RPLP2, JUND, ZNHIT6, PAK1, AEBP2, TNS3, STK10, CDCA2, SEC61B, LARP4B, PPFIBP2, ZNF609, TOM1, NOL7, RBM15, SLC9A1, PRPSAP1, TOR1AIP1, RPL12, ZSCAN29, CDK2, PTBP1, PTPN12, PSMA5, ZFAND5, CENPF, PABIR1, GPRIN3, CLIC1, CNOT12, PI4K2A, RANBP1, PHF6, RAVER1, FLII, ZBP1, LMNB2, THUMPD1, NOP2, SLU7, POLR3D, FBL, MAP4K1, SH2D3C, BAZ2A, TERF1, MYH9, LSM14A, F11R, RPL21, ARHGEF6, LRCH3, RRP1, MEF2D, CLASP1, CHERP, C12orf43, SEC16A, DCAF8, DNMT1, LIMA1, MARK3, DBI, DCAF15, ITSN2, CCDC12, NOP16, SRFBP1, TEX2, STMN1, EIF3G, SEC22B, ACTR8, ISCU, RTN4, CFL1, ACAP2, KIF4A, DHX16, LARP1, HYCC2, NCOA5, UBA2, ETV6, TFRC, GNL1, RB1, GNAS, FOXO3, PPM1H, RPRD2, RANBP3, NOP56, PRR12, LRRFIP1, TUBB4B, MCM7, CDC26, CANX, ARHGAP25, TNFRSF17, NUP214, CAST, DR1, UFD1, PSMA3, CARHSP1, ZC3H18, SIK3, TUBB, RBM25, MLLT3, HERPUD1, NUP153, MPRIP, SHROOM3, DKC1, SSB, SCAMP3, TRIM24, RPS28, HOMER3, CCDC86, HNRNPH3, SYNRG, RAB11FIP1, PGK1, CCDC88B, RBMX, ANP32E, OSTM1, HSPD1, CHD4, BAIAP2L1, PPP1R16B, ZHX3, EEF1D, SRSF3, MAP2K7, SRSF5, AKAP1, YEATS2, MCM10, CFDP1, HNRNPH1, GATAD2B, TOMM70, RFC3, KLC2, USP39, SUDS3, SDAD1, PKMYT1, CD74, CCM2, SSRP1, CDK3, PNPLA6, LIMD2, MAST3, KHDRBS1, SUMO1, MAP4K4, PTDSS2, H1-10, HIRIP3, SON, PARG, TMPO, GNL3L, MELK, GSDMD, ATAD1, MAP7D1, KAT7, HSPH1, PGM1, RPRD1A, PTPN1, RPL23A, SBF1, ZNF460, PPP1CA, TBC1D1, ZNF316, TJP2, ARHGDIA, PHF3, LPIN1, ZC3H14, PSMC6, TARS1, SPAST, PFKP, NACA, UBR4, FDX1, CRYBG3, UBAC1, YRDC, ZNF740, USP8, USP20, NOP58, TCF3, SLC4A1AP, TAGLN2, TRIM25, ARFGEF1, ABCF1, RBM33, HMGB1, PGM3, BOD1L1, CCNH, ATAD2, SNRNP27, NOL9, FNDC3B, RGPD3, SH2B2, PTPN11, HNRNPAB, CHD1, ANKS1A, COBLL1, PSMB10, LRWD1, TIMELESS, HSP90AB1, HIVEP2, UBE2O, ARHGAP23, PRKAR2A, FCHO1, PHIP, RHBDF2, SEC62, BUD13, SPTAN1, ZMYND8, NSUN2, KDM3B, NSRP1, HAX1, DPYSL2, NUP160, RPAIN, HNRNPA3, HTATSF1, GIT1, TASOR2, BTF3, SENP1, PRPF38A, SRPK2, TBC1D22A, PIK3C2A, TOP2B, PRRC2A, ARFIP1, TK1, NUP188, STIM2, KMT2A, DDX39A, SQSTM1, FLNA, RNF168, SZRD1, ARHGEF12, WDR70, HSPB1, RPS6KA4, PLEC, TFIP11, FANCD2, KIAA1217, OTUD7B, PCF11, PRKD1, RETREG3, CSNK1E, DSP, MFAP1, ANLN, ZMYM3, MTA2, RHBDD1, DNTTIP2, RPL24, FBXO42, KRI1, BAD, KANK2, SP100, RPL34, VDAC1, ZNF563, PML, R3HDM1, NEO1, EML3, GSE1, RPS25, ARMC1, GTF2I, CDK14, MIA3, ZC3HC1, BPTF, SUPT5H, LYSMD1, STT3B, RAPGEF2, BRD8, THOC2, HNRNPD, RCC1, VAMP4, TASOR, ATOX1, RBBP7, NSD3, KHSRP, HERC1, SCAF1, EIF4EBP1, SAP130, ZNF652, TMC8, PPP1CB, SRCAP, SLAIN1, TP53, ARHGAP30, MARCKS, CLN3, YBX1, GOLGA4, WBP11, ZRANB2, RAI14, SCNM1, ARHGEF1, FMNL1, EIF1, DTD1, FARP1, PGRMC1, MTCL1, TSSC4, PIH1D1, ECT2, RSL1D1, SMC4, CHCHD3, SETX, PA2G4, ARID5A, STK11, NOM1, POLD3, RBM5, ATXN2L, RBM26, DFFA, HMGA1, IQGAP2, MIDEAS, NUF2, ESF1, SCAF11, NUP93, PRPF40A, PRKCA, MAX, USP16, ZBTB38, PI4K2B, ZFP36L2, SPEN, TUT7, HNRNPDL, KLC4, GTF3C2, DCP1A, SUB1, NPM1, FKBP15, LPXN, GTF3C1, TOP1, XRCC6, TRMT1, LMNB1, CD2BP2, PARN, ATP11C, RPAP3, TFDP1, SYAP1, CRTC2, CARD11, GBF1, PARP4, SRSF1, NUP210, DDX21, ZMYM4, MVP, MORC2, ELF1, DYNC1H1, NCOR1, CYTIP, DDX5, SUN2, TXLNG, G3BP1, ARHGEF2, CBX4, ADD1, SPECC1, KRR1, MIEF1, ADAR, MIIP, PPHLN1, SKA3, MYO9B, CDC25B, KDM2A, SYTL1, CCNL2, SUGP1, UBL7, MDC1, TRA2B, RNPS1, PPP2R5D, MYO1G, LRRC8A, MAP7D3, FGD3, SKIC2, NCOA2, HNRNPU, PNISR, BAZ1B, ARHGAP45, SAMD1, CPSF7, PDS5B, HNRNPA2B1, BCLAF3, DENR, PCNP, MICAL1, SEPTIN9, RPS20, PHF14, SENP7, FTH1, MEF2A, PBXIP1, WDR20, EIF4ENIF1, PIKFYVE, ZNF326, MYO6, TRA2A, KANK1, TLE3, DUT, RFC1, PBRM1, DEAF1, TRAFD1, ZNF106, SLBP, ZNF644, RBM12, RPL4, RNF20, SLMAP, MYC, KIF18B, RPS8, BLVRB, CHCHD6, MFF, MAPKAP1, SFSWAP, STK3, CHD8, PDS5A, HNRNPH2, RRBP1, RICTOR, RNF25, C9orf78, TRIP12, DEK, HSD17B4, BAG3, PRKD2, SMARCA4, EPB41, SAMHD1, PSMD2, SH3BP5L, ZDHHC5, CDK17, WDR44, CHTF18, EAPP, EIF3F, TRRAP, NAV1, MRPL1, PDE4DIP, ZC3H11A, HMOX1, MVB12A, ARFGAP2, ORC2, THOC1, FLCN, PGRMC2, HCFC1, PDIA6, VCP, EMD, RBMXL1, KIF5B, EIF4E, UBA1, BAZ1A, DNAJB1, PRRC2C, IRS2, RBM23, KIF21B, PSME2, ZBTB21, LUC7L, GTPBP1, NCKIPSD, RPS6, RIC8A, PPP1R10, LNPEP, CIZ1, SPINDOC, TMX1, HSF1, DMXL1, LEO1, CXorf38, WIZ, ZNF784, SPN, RUNX2, IREB2, MKI67, SLC4A7, CCAR2, FOXK2, PHRF1, RBM15B, ADSL, TAOK1, NFRKB, FNBP4, CIC, ZNHIT3, RPL30, PFKFB2, CSTF3, NBEAL2, GTF3C3, SEMA4A, AKT1S1, MCM3AP, ZBTB7A, CIRBP, HMGN2, YTHDC1, VIM, NMNAT1, RIOK2, PDCL3, MIS18BP1, RNF169, ZNF280D, DEPTOR, CIAPIN1, H2BC21, FAF1, NUP133, NAP1L1, MED1, SH3BP1, CEP170, CHMP4B, HSP90AA1, EPN1, RTN3, RBM8A, KPNA6, OCIAD1, ZNF638, AKAP17A, ALG3, REEP4, CDYL, CAMK2G, HNRNPK, DOCK8, DNAJC5, GPATCH8, POM121, CDCA5, STX18, SRSF2, ASMTL, PI4KB, PALM2AKAP2, SNX17, EP400, EDC4, NELFB, BICD2, RNF126, PIEZO1, TBC1D4, TRPM7, ZNRF2, CHMP2B, MCRIP2, RAN, ULK1, PSMC3, YAF2, NIFK, REPS1, PICALM, MRPL34, BUD23, PCM1, MCM3, DDX46, HDAC9, GSK3B, HNRNPC, COPB2, PHKB, FAM174C, EEF1B2, MBD1, HEXIM2, RPL28, SNX2, SRF, PRDM2, TCEA1, GLCCI1, DNPEP, CETN2, AARS1, ABL2, TJAP1, CAMSAP2, CARMIL2, ARFGEF2, NRBP1, PFKFB3, RWDD4, MSH6, ZCCHC8, FIP1L1, TPR, IRF2BP1, EPRS1, HARS2, NOP14, CCNL1, PABPC4, PSD4, PRKAR2B, NCAPH2, PDCD5, CBX5, CLASP2, PEA15, BCLAF1, CWC22, MYO5A, TRIM11, TSC22D4, CARMIL1, RFX5, H1-3, PURB, SMARCC2, ARHGAP6, PDHA1, RPL5, SND1, NEK1, KMT2D, RBM39, ATP5IF1, TBC1D15, ATP13A1, TMEM201, NUCLEOLIN, NFX1, SCRIB, ANKLE2, HNRNPA1, RCHY1, SIRT6, ZCRB1
